Source: Rummagene, which extracts columns of genes from supplementary tables. Genes are given as human symbols even where the study used another organism, and not in the table's order.

Genes (140): APOBEC3A APOBEC3B APOL6 ATM BANF1 BCL3 BSG BST2 CASP1 CCNA2 CCND3 CCR1 CD37 CD38 CD47 CD6 CD74 CEACAM1 CFL1 CHMP5 CISH CNP CORO1B CREM CSF2RB CXCL10 DDIT4 DRAP1 DUSP5 EIF2AK2 EP300 EPSTI1 FAS FGL2 FGR FLNA FLT1 FOS FUS FYB1 G6PD GBP1 GNAI2 GZMB HERC5 HERC6 IFI16 IFI27 IFI35 IFI44 IFI44L IFI6 IFIH1 IFIT1 IFIT2 IFIT3 IFIT5 IL2RG IRF7 ISG15 JUN JUNB KLF5 LAMP3 LAP3 LGALS9 LILRA5 LSP1 LY6E MAFB MAP2K6 MAP3K8 MMP28 MT1F MT1H MT1X MT2A MX1 MX2 NAPA NCF4 NEXN NMI NR4A2 OAS1 OAS2 OAS3 OASL PFN1 PGAP1 PIM2 PLSCR1 PMAIP1 POU2F2 PPP1CA PPP2R1A PTPN2 PTPRCAP RAC2 RIGI RSAD2 RTP4 S100A11 S100A8 S100A9 SAMD9 SAMD9L SAMHD1 SAT1 SCO2 SECTM1 SGK1 SHFL SKAP2 SMARCA2 SOCS1 SOCS2 SOCS3 SP100 SP110 STAT1 SUN1 SUZ12 TCF12 TENT5A TGFB1 TGFBR1 TLR5 TMT1A TNFSF10 TRAF2 TRANK1 TRPC1 UBE2L6 UBE3A UBTF VAMP2 XAF1 ZEB2 ZNF267
Column: pone.0083776.s004.xls-Table_S1-Unnamed_1
Caption: as the “common” IFN signature, which was observed in both autoimmunity and viral infection (**Table S1**)  Differentially expressed IFN signature genes in CD4+ T cells (top candidate genes with cutoff of FC > = 2 or < = −2). (XLS)  Click here for additional data file

Genes (10): CCL2 FAS IL15 IL2RG LAMP3 SIGLEC1 SOCS3 TLR4 TLR7 TNF
Column: pone.0083776.s007.xls-Table_S4-Unnamed_1
Caption: the different cell types from the SLE patients and immunised ND are listed in **Table S4**  Comparison of selected genes for mean signal intensities and fold changes in different cell types from patients with SLE and immunized healthy donors by yellow fever vaccine. (XLS)  Click here for additional data file

Genes (218): ACTA2 ADAM19 ADM AFDN ANPEP APOBEC3A APOBEC3B APOL6 AQP9 ARHGEF7 ATF3 ATM ATP1B1 ATP2A3 BCL10 BCL2 BCL3 BIRC3 BLNK BTG3 C2 CCR1 CD14 CD151 CD163 CD244 CD2AP CD36 CD69 CD9 CDKN1A CHMP5 CHST12 CISH COPA CSF3R CXCL10 CXCL11 CXCR2 CXXC5 DDB2 DDIT4 DHX58 DNAJA3 EGR1 EGR2 EGR3 EHD1 EIF2AK2 EIF4B ENPP2 EP300 EPSTI1 FAIM2 FCGR1A FEM1B FFAR2 FGD2 FLNA FOSL2 FOXO3 G0S2 G6PD GBP1 GLUL GMPR GNAI2 GOSR2 GRN GTF2H1 GZMA GZMB HBEGF HERC5 HERC6 HESX1 HPSE HSPA8 ICAM1 IFI27 IFI35 IFI44 IFI44L IFI6 IFIH1 IFIT1 IFIT2 IFIT3 IFIT5 IFITM1 IFNGR1 IGFBP6 IGFBP7 IL13RA1 IL1RN IL2RB IRF7 ISG15 ISG20 ITGB1 IVNS1ABP JAK3 JUNB JUP KBTBD2 KLF13 KMT5B KPNB1 LAP3 LGALS3BP LGALS9 LILRA5 LMNB1 LPL LRPPRC LY6E MAFK MAP3K7 MAPK7 MARCKS MARK2 MDM2 MED17 MS4A4A MT1F MT1H MT1HL1 MT1X MT2A MX1 MX2 MXD1 NACC2 NAPA NCK1 NEXN NFKB2 NFKBIA NR1H2 NR1H3 NR4A1 NR4A2 NRIP1 OAS1 OAS2 OAS3 OASL OLFM1 PDLIM7 PECAM1 PEX6 PGAP1 PHACTR1 PIK3R1 PIM1 PIM2 PLSCR1 PML PRF1 PTGER4 PTP4A1 PTPN11 PTPN13 PTX3 QPCT RABGAP1L RASGRP1 RET RGL1 RIGI RNF19B RSAD2 RTP4 RUNX2 S100A12 SAMD4A SAMD9 SAMD9L SCO2 SELL SERPING1 SIGLEC1 SLC2A3 SLC39A8 SMAD7 SOCS3 SOS1 SPHK1 SPN SRGAP2 STAB1 STAT1 SYNE2 TCF4 TFEC TGFB1 THBS1 TLR7 TMEM140 TMEM255A TNF TNFAIP3 TNIK TNS1 TOR1B TPM1 TRIM22 TRIM5 UBE2I VCAN VDAC1 VEGFA WSB1 XAF1 ZCCHC2 ZFP36 ZNF200 ZYX
Column: pone.0083776.s006.xls-Table_S3-Unnamed_1
Caption: signature, which was observed in both autoimmunity and viral infection (Table S1, S2 and **S3**)  Differentially expressed IFN signature genes in CD16+ monocytes (top candidate genes with cutoff of FC> = 2 or < = −2). (XLS)  Click here for additional data file

Genes (257): ADM ADRB2 AGRN AIM2 AKT1 ANPEP APOBEC3A APOL6 ARHGEF1 ARHGEF11 ATF3 ATP2A3 BCL2A1 BCL3 BCL6 BLNK BLVRA C5AR1 CAMK1 CAMK2D CBL CCL2 CCL7 CCL8 CCR1 CD151 CD2AP CD36 CD37 CD38 CD4 CD47 CD69 CD9 CDKN1A CFL1 CHMP5 CORO1B CSTF1 CTSL CUL1 CXCL10 CXCL11 CYCS CYLD DDIT4 DEFB1 DHX58 DNAJA3 DRAP1 DUSP5 EED EGR1 EGR2 EGR3 EHD1 EIF2AK2 EIF4A2 EIF4B ENC1 ENPP2 EP300 EPAS1 EPSTI1 EREG ETNK1 ETS2 FEM1B FFAR2 FLNA FOSB FOSL1 FOSL2 G0S2 G6PD GBP1 GMPR GNA13 GNAI2 GRK6 H1-10 HBEGF HERC5 HERC6 HES1 HESX1 HLA-DOA HLA-DQB1 HSP90AB1 HSPA8 ICAM1 ID1 IFI27 IFI35 IFI44 IFI44L IFI6 IFIH1 IFIT1 IFIT2 IFIT3 IFIT5 IFITM1 IFITM2 IFITM3 IGF2BP3 IL1B IL1R1 IL1RN IL2RG IRF4 IRF7 ISG15 ISG20 ITGAE JAK3 JUN JUP KBTBD2 KCNJ2 KLF13 KMT5B KPNB1 LAP3 LGALS3BP LGALS9 LSP1 LY6E MAFB MAFK MAP3K1 MAP3K3 MAPK7 MARK2 MAZ MCOLN1 MED15 MED17 MEF2C MERTK MS4A4A MT1F MT1H MT1HL1 MT1X MT2A MX1 MX2 MXD1 MYB NACC2 NAMPT NAPA NCOA3 NEXN NR1H2 NR4A1 NR4A2 NRG1 NRIP1 NUMB OAS1 OAS2 OAS3 OASL OLFM1 PARP12 PARP14 PDLIM7 PFN1 PGAP1 PID1 PKN1 PLAC8 PLAUR PLEC PLSCR1 PML PMP22 PNPLA6 POU2F2 PPARGC1B PPP2R1A PRMT2IP PTP4A1 PTX3 RABGAP1L RAD52 RASA4 RBCK1 RBL2 RGL1 RIGI RIN2 RNF138 RNF19B RSAD2 RUNX1 RUNX3 RXRA S100A11 S100A8 SAMD4A SAMD9 SAMD9L SCO2 SECTM1 SERPING1 SHFL SIGLEC1 SIN3B SLC2A3 SLC39A8 SLC5A3 SMARCA2 SOCS3 SOS1 SP110 SPHK1 SPI1 SREK1 SRSF7 ST3GAL2 STAB1 STAT1 TAF5 TANK TAPBP TBL1X TBL1XR1 TCF12 TCF4 TCF7L2 TGFB1 THBS1 TIA1 TLE3 TLN1 TMEM255A TNF TNK2 TNS1 TOR1B TRIM14 TRIM22 TRIM5 TRIM69 UBE2I UBE2L6 UCP2 WASF1 XAF1 ZCCHC2 ZFP36 ZNF148 ZNF217 ZYX
Column: pone.0083776.s005.xls-Table_S2-Unnamed_1
Caption: “common” IFN signature, which was observed in both autoimmunity and viral infection (Table S1, **S2**)  Differentially expressed IFN signature genes in CD16- monocytes (top candidate genes with cutoff of FC > = 2 or < = −2). (XLS)  Click here for additional data file

Paper: PMC3877094
